Paper: PMC3667957
Source: Rummagene, which extracts columns of genes from supplementary tables. Genes are given as human symbols even where the study used another organism, and not in the table's order.

Column: v1.xml-Table_1-Type
Genes (18): DNM2, EGR2, FGD4, FIG4, GDAP1, GJB1, HSPB1, HSPB8, MPZ, MTMR2, NDRG1, NEFL, PMP22, PRX, RAB7A, SBF2, SH3TC2, TRPV4
